Paper: PMC3145651
Gene lists read by software from the paper's tables and supplementary files (Rummagene). Names were converted to human gene symbols, whatever the organism studied; row order is not kept.

Column: pone.0022426.s009.doc-0-Upregulated_gene_symbols
Caption: chosen as the candidate markers for network analysis (The gene lists were shown in **Table S7**)  List of 21 upregulated and 27 downregulated genes as candidate markers.(DOC)  Click here for additional data file
Genes (21): BCL9, BRD3, CAMKK2, CEP43, DAPK1, EPHB3, ERG, GRK2, HIP1, MLF1, MNX1, NONO, NPM1, PATZ1, RPS6KC1, SMOX, SNRPE, TAOK3, TP53, TRIB1, TTK

Column: pone.0022426.s009.doc-0-Downregulated_gene_symbols
Genes (27): BCL11A, BCL2, CCNB1IP1, CCND2, CDC42BPA, CIITA, CYLD, EPAS1, ERCC5, EXT1, FGFR2, FNBP1, FUS, HOXD11, HOXD13, KMT2A, LPP, MAF, MAST4, MECOM, PBX1, PMS2, PRKCB, SPEG, TCF7L1, TFE3, TOX4

Column: pone.0022426.s004.doc-0-Upregulated_gene_symbols
Caption: for further network analysis (the detailed information of this gene list was shown in **Table S2**)  List of 116 upregulated and 111 downregulated genes as candidate markers.(DOC)  Click here for additional data file
Genes (116): ABL1, ACACA, ANAPC1, ANAPC7, APH1A, ASAP1, AURKA, BOLA2, BUB1B, CA12, CAMLG, CANT1, CASK, CCNA2, CCNE1, CDC25A, CDC25B, CDC25C, CHKA, COPS5, COX6C, CUTA, DCAF7, DCK, DKK1, DNM1, DUT, ENAH, EPRS1, FBXW11, FNBP1, GGCX, GM2A, GMPS, GPC3, GRB2, GSTA4, HDAC1, HDAC5, HEY1, HGS, HMGA1, HNRNPA2B1, HSPB1, IRAK1, KAT7, KIF11, KPNB1, LCMT1, LCN2, LPP, MAML1, MAP1B, MAP3K7, MAPK1, MAPT, MCM5, MECOM, MMP11, MMP12, MSI2, MTIF2, MTR, NBN, NCKIPSD, NCOA2, NCOA3, NCSTN, NKIRAS2, NLK, NOTCH3, NRBP1, NSD1, NSD2, NUP214, OGT, PARD3, PDPK1, POU2F1, PRCC, PRKD2, PSEN2, PSPH, PTK2, PURA, RALBP1, RECQL4, RFXANK, RIT1, RNF4, RPL30, RRM1, SET, SGPL1, SMAD2, SMURF1, SNRPD2, SNRPE, SOS1, SP1, SQLE, SUMO2, TLX1, TOP2A, TPI1, TPR, TRAF1, TRAF5, TRIM24, TRIM33, TTL, TXNRD1, UCK2, UNG, WNK1, YY1

Column: pone.0022426.s004.doc-0-Downregulated_gene_symbols
Genes (111): ACADS, ACADSB, ADK, ADSS1, AGXT, AGXT2, ALB, ALDH6A1, ALDOB, ALPL, ARG1, ASL, ASS1, ATF3, BCHE, CA2, CAMK2D, CAT, CCNH, COMT, CTSB, CTSL, CYP2C9, DHRS4, DTX1, DUSP1, DUSP6, EGFR, ENPP1, EPAS1, EPHX2, EPOR, ESR1, ETS2, FAAH, FABP1, FDX1, FGA, FGFR1, FGFR2, FHL1, FOLH1, FOS, FZD8, GAS1, GPT, HBG1, HCK, HDAC6, HEY2, HGF, HIPK3, HSD17B10, ID2, ID4, IGF1, IL1B, IL1R1, IL1RAP, IL1RN, IL4R, IL6ST, IVD, JUNB, KDSR, KYNU, LAMA2, LIFR, MAP2K1, MAP2K3, MASP2, MBL2, MCC, MCL1, MRC1, MTHFD1, MVK, MYD88, NFKBIZ, NR0B2, NR3C2, OAT, PDE4DIP, PLD1, PLG, PPP2R2A, PTGS2, PTPN3, RABEP1, RARB, RBP1, RBP5, RCHY1, SDS, SERPINA1, SERPINE1, SFRP1, SGK1, SHBG, SLC16A2, SLC16A4, SLC7A2, SOCS3, SPRY2, SRD5A1, SREBF1, SS18, THRA, TTR, XDH, YES1
